Paper: PMC11012229
Gene lists read by software from the paper's tables and supplementary files (Rummagene). Names were converted to human gene symbols, whatever the organism studied; row order is not kept.

Column: ijms-25-03717.nxml-Table_1-Gene
Genes (6): ATG16L1, CNTN5, FCGR3A, PHACTR3, TLR2, TNFRSF1B

Column: ijms-25-03717.nxml-Table_2-Gene
Genes (7): ATG16L1, CASP9, CCNY, EMSY, IL13, IL27, PTGER4

Column: ijms-25-03717.nxml-Table_3-Gene
Genes (23): ATG16L1, CASP9, CD14, CDKAL1, CXCL12, IFNG, IL10, IL17A, IL18, IL1B, IL1RN, IL6, JAK2, LY96, NFKBIA, NLRP3, PHACTR3, PLIN2, TLR2, TLR4, TLR9, TNFAIP3, TNFRSF1A
